Gene lists read by software from the paper's tables and supplementary files (Rummagene). Names were converted to human gene symbols, whatever the organism studied; row order is not kept.

Genes (82): ADNP, ANP32A, ANP32B, BAZ1B, BAZ2A, CBX1, CBX5, CCDC86, CDC73, CDK2AP2, CDK9, CHAF1A, CHAF1B, CHAMP1, CHD1, CHD3, CHD4, CTR9, DKC1, DPF2, DSN1, EBNA1BP2, EHMT2, ERCC6, GATAD2A, GATAD2B, H1-2, H2BC17, HAT1, HDAC1, HDAC2, HMG20A, HTATSF1, IPO5, IWS1, JADE3, KAT7, KBTBD6, LEO1, MBD2, MBD3, MEAF6, MECP2, MTA1, MTA2, MTA3, NIPBL, PAF1, PELP1, PHF12, PHF14, PHF2, PHF23, PHF8, POGZ, PWWP2A, RAI1, RBBP4, RBBP5, RBBP7, RRP12, RUVBL1, RUVBL2, SENP3, SET, SIN3A, SKIC8, SMCHD1, SPIN1, SSRP1, SUZ12, TEX10, TRIM26, TRIM28, TRIM33, UBTF, UHRF1, UHRF2, WDR5, WIZ, YAF2, YBX3
Column: v1.xml-Table_1-HGNC_symbol

Genes (14): CHD3, CHD4, ERCC6, GATAD2A, GATAD2B, HDAC1, HDAC2, MBD2, MBD3, MTA1, MTA2, MTA3, RBBP4, RBBP7
Column: v1.xml-Table_2-HGNC_symbol

Genes (20): BAZ1B, BAZ2A, CHAF1B, CHD1, DPF2, ERCC6, JADE3, PHF12, PHF14, PHF2, PHF23, PHF8, RAI1, SET, SKIC8, TRIM28, TRIM33, UHRF1, UHRF2, WDR5
Column: v1.xml-Table_3-Protein

Paper: PMC2914554
